Paper: PMC5951153
Gene lists read by software from the paper's tables and supplementary files (Rummagene). Names were converted to human gene symbols, whatever the organism studied; row order is not kept.

Column: MSB-14-e7997-s004.xlsx-300_egg_transition_list-Table_EV3_Transition_list_for_proteins_measured_in_60_and_80_minute_datasets; MSB-14-e7997-s003.xlsx-25_egg_transition_list-Table_EV2_Transition_list_for_proteins_measured_in_25_egg_5_timepoint_dataset; MSB-14-e7997-s002.xlsx-Sheet1-Table_EV1_List_of_proteins_measured_with_SRM-MS_in_Xenopus_laevis_eggs
Caption: eggs at each timepoint into batches and carried out a variation analysis (Fig 3B; **Table EV3**)  Table EV3  Click here for additional data file
Genes (15): CCNA1, CCNB2, CCNK, CDC6, CDK2, CDK5, CHEK1, ENO1, FBXO5, GAPDH, PAK2, PLK1, RANBP1, SIVA1, UBE2C
